Paper: PMC10302540 (part 14 of 19)
Gene lists read by software from the paper's tables and supplementary files (Rummagene). Names were converted to human gene symbols, whatever the organism studied; row order is not kept.

Column: mmc5.xlsx-G5-VE-Names_of_the_transcripts_with_Gi5_-0_02
Caption: Table S5
Genes (158): ACTA1, ACTC1, ACTN2, ADAMTS20, AKR1C1, AKR1C2, AKR1C3, ANKRD1, ARTN, ATP13A5, ATP6V1B1, B4GALNT1, B4GALNT4, BCHE, BTBD16, C1QTNF12, CALB1, CALB2, CASKIN1, CDH8, CES1, CHGA, CHGB, CHP2, CHRM3, CKM, CKMT2, CLDN8, CLEC2L, CLXN, CNNM1, COL28A1, COL4A6, CORO6, CRLF1, CYP26A1, CYP2W1, CYP4F11, DES, DIRAS1, DMBT1, DMRT2, DPF1, DUSP9, DYNC1I1, EEF1A2, EGF, EMILIN3, EPCAM, FAXC, FGF13, FGFBP2, FIBCD1, FOLR1, FREM2, GAL, GAST, GDPD2, GLI1, GLI2, GPC3, GPX2, GRB14, GSTA1, GSTM2, GSTM3, HKDC1, HSPB3, HSPB7, IGF2BP1, IGFL3, IGSF11, JAKMIP3, JPH3, KIF1A, KLHL41, LGI3, MAGEA11, MAGEA2, MAGEA3, MAGEA6, MFAP5, MGST1, MLLT11, MLXIPL, MRAP2, MSI1, MYBPH, MYH1, MYH2, MYL1, MYL11, MYL2, MYO18B, NALF2, NAP1L2, NEB, NECAB2, NGB, NKAIN2, NR5A1, NRAP, NTS, NYAP1, PCDH19, PCYT1B, PDIA2, PEG10, PIANP, PLAG1, PLEKHG4B, PLPPR1, PNCK, PNPLA3, PPP1R1B, PPP1R27, PRPH, PTH2R, PTHLH, PTPRN, PWWP3B, RAB3B, RAB6B, RAPSN, RBM24, RCOR2, REEP1, RNF128, RPL3L, SCN9A, SLC13A5, SLC29A4, SLC5A12, SLC7A11, SLCO1A2, SOHLH2, SOSTDC1, SPEG, SULT4A1, SYN2, SYT13, TCHH, TNNC1, TNNC2, TNNI3, TNNT3, TRDN, TRIM54, TSPAN7, UCHL1, UGT1A6, UGT1A7, UGT1A9, UPK1B, VAX2, VPS37D, WDR72, ZNF556

Column: mmc5.xlsx-G5_VE-Names_of_the_transcripts_with_Gi5_0_02
Caption: Table S5
Genes (449): ABCD2, ABI3, ACAP1, ACSL5, ACY3, ADA2, ADAM28, ADAMDEC1, ADGRG5, AIF1, AIM2, AKAP5, AOAH, APBB1IP, APOBEC3A, APOBEC3D, APOBEC3G, APOBEC3H, APOC2, APOL3, APOL6, ARHGAP15, ARHGAP30, ARHGAP9, BATF, BATF2, BCL2L14, BIN2, BLK, BST2, BTK, BTLA, C11orf21, C16orf54, C19orf38, C1QA, C1QB, C1QC, C2, C3AR1, CALHM6, CARMIL2, CASP5, CASS4, CCL18, CCL19, CCL4, CCL4L2, CCL5, CCL8, CCR1, CCR2, CCR4, CCR5, CCR6, CCR7, CCR8, CD163, CD180, CD19, CD2, CD200R1, CD209, CD22, CD226, CD244, CD247, CD27, CD274, CD28, CD300A, CD300LF, CD37, CD3D, CD3E, CD3G, CD4, CD40LG, CD48, CD5, CD52, CD53, CD6, CD69, CD7, CD72, CD74, CD79A, CD79B, CD80, CD84, CD8A, CD8B, CD96, CEACAM21, CEACAM4, CFB, CFP, CHI3L2, CIITA, CLCA4, CLEC10A, CLEC4A, CLEC4E, CLEC6A, CLEC9A, CMKLR1, CMPK2, CNR2, CORO1A, CR2, CRNN, CRTAM, CSF1R, CSF2RB, CST7, CTLA4, CTSS, CTSW, CX3CR1, CXCL10, CXCL11, CXCL13, CXCL9, CXCR3, CXCR5, CXCR6, CYBB, CYTH4, CYTIP, DCANP1, DEFB4A, DERL3, DOCK10, DOCK2, DOCK8, DOK2, EBI3, EOMES, EPSTI1, ERAP2, ESR1, ETV7, EVI2A, EVI2B, EXOC3L4, FASLG, FCER1G, FCER2, FCGR1A, FCGR2B, FCGR2C, FCGR3A, FCRL1, FCRL2, FCRL3, FCRL4, FCRL5, FCRL6, FCRLA, FDCSP, FERMT3, FGD2, FGL2, FLT3, FOXP3, FPR3, FUT7, FXYD2, FYB1, GABRP, GAPT, GBP1, GBP2, GBP4, GBP5, GIMAP1, GIMAP4, GIMAP5, GIMAP6, GIMAP7, GLDC, GNGT2, GNLY, GPR141, GPR171, GPR174, GPR18, GPR25, GPR34, GPR65, GPR82, GPRIN3, GRAP2, GZMA, GZMB, GZMH, GZMK, GZMM, HAVCR2, HCST, HK3, HLA-DMA, HLA-DMB, HLA-DOA, HLA-DPA1, HLA-DPB1, HLA-DQA1, HLA-DQA2, HLA-DQB1, HLA-DQB2, HLA-DRA, HLA-DRB1, HLA-DRB5, HSH2D, ICOS, IDO1, IDO2, IFI44L, IFIT2, IFIT3, IFNG, IGSF6, IKZF1, IKZF3, IL10RA, IL12B, IL12RB1, IL12RB2, IL17REL, IL18BP, IL18RAP, IL21R, IL2RA, IL2RB, IL2RG, IL4I1, IL7, IL9R, INPP5D, IPCEF1, IRAG2, IRF1, IRF4, IRF8, ITGAL, ITGB2, ITGB7, ITK, JAK2, JAKMIP1, JAML, JCHAIN, KCNA3, KCNJ10, KIR2DL4, KIR3DL2, KLRB1, KLRC1, KLRC2, KLRC3, KLRD1, KLRK1, KRT2, KRT24, LAG3, LAIR1, LAPTM5, LAT, LAX1, LCK, LCP1, LCP2, LGALS2, LGALS9, LILRA4, LILRA6, LILRB1, LILRB2, LILRB4, LILRB5, LRRC25, LST1, LTA, LTB, LY86, LY9, LYZ, MAB21L4, MAP4K1, MCOLN2, MEI1, MMP25, MNDA, MPEG1, MS4A1, MS4A6A, MS4A7, MX1, MYO1F, MYO1G, NCF1, NCF4, NCKAP1L, NCR3, NEFH, NFAM1, NKG7, NLRC3, NUGGC, OASL, P2RY10, P2RY12, P2RY13, P2RY8, PARP15, PARVG, PDCD1, PDCD1LG2, PIK3CG, PIK3R5, PLA2G2D, PLA2G2F, PLA2G7, PLAAT4, PLD4, PLEK, PNOC, POU2AF1, PPP1R16B, PRF1, PRKCB, PSMB9, PTCRA, PTPN22, PTPN7, PTPRC, PTPRCAP, PVRIG, PYHIN1, RASAL3, RASGRP1, RASSF2, RCSD1, RGL4, RGS1, RGS18, RHEX, RHOH, RIPOR2, RNASE6, RSAD2, RUFY4, S100A8, SAMD3, SAMD9L, SAMHD1, SAMSN1, SASH3, SCIMP, SCML4, SECTM1, SELL, SELPLG, SH2D1A, SIDT1, SIGLEC1, SIGLEC10, SIGLEC12, SIGLEC14, SIGLEC5, SIGLEC7, SIGLEC8, SIRPG, SIT1, SKAP1, SLA, SLA2, SLAMF1, SLAMF6, SLAMF7, SLAMF8, SLC15A3, SLC7A7, SLCO2B1, SLFN12L, SNX20, SP140, SPI1, SPIB, SPN, SPOCK2, STAG3, STAP1, SUCNR1, SUSD3, TAGAP, TARP, TASL, TBC1D10C, TBX21, TCL1A, TENT5C, TESPA1, TFEC, THEMIS, TIFAB, TIGIT, TIPE2, TLR10, TLR3, TLR7, TLR8, TMEM150B, TMEM156, TMEM176B, TMEM229B, TMIGD2, TMPRSS3, TNFRSF13B, TNFRSF17, TNFRSF1B, TNFRSF9, TNFSF13B, TNFSF8, TNIP3, TRAF3IP3, TRAT1, TRIM22, TTC24, TXK, TYROBP, UBA7, UBASH3A, UBD, VAV1, VCAM1, VNN2, WARS1, WAS, WDFY4, ZAP70, ZBP1, ZBTB32, ZC3H12D, ZFR2, ZNF683, ZNF80, ZNF831

Column: mmc5.xlsx-G6-VE-Names_of_the_transcripts_with_Gi6_-0_02
Caption: Table S5
Genes (101): ABRA, ACTA1, ACTC1, ACTN2, AGBL1, AMPD1, ANKRD1, ANKRD2, ANKRD23, APOBEC2, ATP1A2, ATP2A1, BARD1, BEST3, CA3, CACNA1S, CACNG1, CACNG6, CAMK2B, CASQ1, CASQ2, CAVIN4, CHRNA1, CHRNG, CKM, CKMT2, CMYA5, DDN, DES, DUSP26, ENO3, FHL1, HRC, HSPB6, HSPB7, IP6K3, KBTBD12, KCNA7, KLHL30, KLHL41, LDB3, LMOD2, LMOD3, LRRC2, LRRC39, MB, MUSTN1, MYADML2, MYBPC1, MYBPC2, MYBPH, MYH1, MYH2, MYH3, MYH6, MYH7, MYL1, MYL11, MYL2, MYL3, MYLK2, MYOM1, MYOT, MYOZ1, MYOZ2, MYOZ3, MYPN, NEB, NRAP, PHKG1, PPP1R1A, PPP1R27, PRKAG3, PYGM, S100A1, SCN4A, SLN, SMPX, SMTNL1, SRL, STAC3, SYNPO2, SYNPO2L, SYPL2, TCAP, TMEM38A, TMOD4, TNNC1, TNNC2, TNNI1, TNNI2, TNNT3, TRDN, TRIM54, TRIM63, TRIM72, TTN, UNC45B, USP9Y, XIRP1, XIRP2

Column: mmc5.xlsx-G6_VE-Names_of_the_transcripts_with_Gi6_0_02
Caption: Table S5
Genes (303): AADACL2, ABCA12, ABCG4, ACER1, ACP7, ADAM33, ADGRB1, ADRA2A, AEBP1, AK5, ALOX12B, ALOXE3, APBA2, APOE, AQP5, AQP9, ARG1, ARSL, ASPN, ASPRV1, ATP12A, ATP13A4, ATP13A5, AZGP1, B4GALNT4, BLK, BNIPL, BPIFC, C11orf87, C1QTNF12, C5orf46, C6orf15, CACNA1B, CACNA1C, CALB1, CALB2, CALML5, CARD18, CCL11, CD177, CD79A, CDA, CDSN, CES1, CFAP92, CHI3L2, CHIT1, CHL1, CHP2, CHRM3, CHRNA9, CILP2, CNFN, CNTNAP2, COL10A1, COL11A1, COL1A1, COL1A2, COL26A1, COL3A1, COMP, CPXM1, CPZ, CRABP1, CRCT1, CRNN, CSAG1, CSAG3, CST1, CST6, CTHRC1, CTSK, CWH43, CXCL13, CXCL14, CYP26A1, CYP4F22, CYS1, DAPL1, DEFB103B, DEFB4A, DERL3, DLX3, DLX5, DMKN, DNASE1L2, DPEP1, DPT, DPYSL4, DSC1, DSG1, ELF5, EMILIN1, EMILIN3, EN1, ENDOU, FABP4, FADS6, FAM25A, FAM25G, FAM3D, FCGR3B, FCN1, FCRL5, FETUB, FLG, FLG2, FNDC1, GAL, GAP43, GAST, GJB6, GJB7, GPR15LG, GPX2, GRIA3, GRP, GSDMA, GTSF1, HAL, HAPLN4, HEPH, HOXC13, HTR3A, HTRA3, IGFL1, IGFL2, IGFL3, IL36B, IL36G, IL36RN, IL38, ISLR, ITGA11, ITGBL1, IVL, JCHAIN, JPH3, KHDC1L, KLK10, KLK11, KLK12, KLK13, KLK14, KLK4, KLK5, KLK6, KLK7, KLK8, KLK9, KPLCE, KPRP, KRT1, KRT10, KRT16, KRT2, KRT23, KRT37, KRT75, KRT77, KRT78, KRT79, KRTDAP, LAMC3, LAMP5, LCE1F, LCE3A, LCE3D, LCE3E, LGALS7, LGALS7B, LIPK, LIPN, LRRC15, LSAMP, LUM, LY6G6C, LYNX1, LYPD2, MAGEA11, MAGEA2, MAGEA3, MAGEA4, MAGEA6, MARCO, MASP1, MEIS3, MFAP4, MME, MMP1, MMP11, MMP13, MMP2, MMP3, MMP7, MMP9, MS4A1, MSI1, MUC15, MUCL1, MXRA8, MYO1H, NCCRP1, NDP, NDRG4, NELL1, NELL2, NKD2, NLGN4X, NOTUM, NPW, OMD, P4HA3, PCSK1N, PCYT1B, PDZD4, PGLYRP4, PI3, PIANP, PLA2G2F, PLA2G3, PLA2G4D, PLA2G4F, PLPP4, PNLIPRP3, PNOC, PNPLA1, POSTN, PRAME, PROM1, PRSS27, PRSS3, PSAPL1, PSORS1C2, PTGER3, PTPRD, RARRES2, RDH12, RHBG, RNASE10, RNASE7, RNF222, RPTN, RSPO4, S100A12, S100A7, S100A7A, SALL1, SBSN, SCARF2, SCGB3A1, SCNN1D, SDR9C7, SERPINA9, SERPINB12, SFRP2, SFRP4, SLC15A1, SLC29A4, SLC5A1, SLCO1A2, SLURP1, SMPD3, SOST, SOSTDC1, SPINK6, SPINK7, SPON1, SPRR1A, SPRR1B, SPRR2A, SPRR2B, SPRR2D, SPRR2E, SPRR2F, SPRR2G, SPRR3, SPRR4, SPTSSB, STRA6, SULT4A1, SYNDIG1, SYT13, SYT3, TAFA5, TCHH, TENM1, TGM3, TGM5, THEM5, THY1, TMEM119, TMEM45A, TNFRSF17, TREX2, UNC93A, UPK1B, VSIG8, WDR72, WDR86, WFDC12, WFDC5, WNT2

Column: mmc9.xlsx-G1_Negative-Names_of_the_transcripts_with_Gi1_-0_02
Caption: Table S9
Genes (176): ACAN, ADAM12, AFP, ANLN, ANO9, APLP1, ARFGEF3, ARNT2, AURKB, B3GNT3, B4GALNT4, BEX2, BIRC5, BUB1, BUB1B, C3orf52, CA12, CA9, CCL20, CCNB2, CD24, CDC20, CDC45, CDCA7, CENPA, CENPF, CENPM, CEP55, CKMT1B, COL11A1, COL22A1, COL9A2, COMP, CPXM1, CREB3L1, CTHRC1, CTNND2, CTSV, CXCL5, DEPDC1B, DIRAS1, DKK1, DLGAP5, DMBT1, DMKN, DUOX2, DUOXA2, EFNA5, EGLN3, ELOVL7, EPCAM, EPHA10, EPS8L1, EPS8L3, ESRP1, ETV4, FAP, FOXJ1, FRAS1, FXYD2, FXYD3, GAL3ST1, GCNT3, GNAZ, GRIN2A, GTSE1, HJURP, HS6ST2, IGDCC4, IGF2BP1, IGF2BP2, INAVA, INPP5J, ITPR3, KCNF1, KCNH2, KIF15, KIF18A, KIF18B, KIF20A, KIF23, KIF2C, KIF4A, KRT19, KRT23, LAMP5, LRRC1, LYPD1, MAGED4, MAGED4B, MAPK13, MCOLN3, MDFI, MELK, MELTF, MFAP2, MISP, MMP10, MMP11, MMP12, MMP7, MMP9, MSI1, MUC13, MYBL2, NALF2, NCAPG, NEK2, NICOL1, NPTX2, NTM, NTS, NUF2, NXPH4, OBSCN, PAPLN, PAQR5, PCSK1N, PGC, PI3, PIMREG, PITX1, PKM, PLEKHB1, PLEKHG4, PLK1, PLPP2, POSTN, PPP2R2C, PTGES, PTHLH, RAD54L, RASAL1, RASGEF1A, RCOR2, RFLNA, RHOF, RHOV, S100P, SAPCD2, SEZ6L2, SIX2, SKA1, SLC4A11, SLC4A3, SLC6A8, SPATC1L, SPHK1, SPINK1, SPINT1, SPP1, STMN2, STRA6, SULT1C2, SYNGR3, SYT13, SYT8, TESC, TICRR, TMC5, TMEM132A, TOP2A, TRIP13, TRNP1, TROAP, TTC39A, TTK, TYRO3, UBE2C, UCHL1, UHRF1, UPK3A, VSIG1, WNK2, ZIC2, ZIC5

Column: mmc9.xlsx-G1_Positive-Names_of_the_transcripts_with_Gi1_0_02
Caption: Table S9
Genes (319): A1BG, AADAC, AADAT, AASS, ABAT, ABCA6, ABCA8, ABCB11, ABCB4, ABCC9, ABCG2, ABCG5, ABCG8, ACADL, ACOT12, ACOX2, ACSL1, ACSM2A, ACSM2B, ACSM3, ACSM5, ADGRG7, ADH1A, ADH1B, ADH1C, ADH4, ADH6, ADRA1A, ADRB2, AFM, AGMO, AGXT, AGXT2, AHSG, AKR1C4, AKR1D1, AKR7A3, ALB, ALDH1L1, ALDH6A1, ALDH8A1, ALDOB, AMDHD1, ANG, ANGPTL3, ANXA10, AOX1, APOA1, APOA2, APOA5, APOC3, APOC4, APOF, APOH, AQP9, AR, ARG1, ASPDH, AVPR1A, AZGP1, BAAT, BBOX1, BDH1, BHMT, BHMT2, C4BPA, C6, C8A, C8B, C9, CA5A, CCL16, CD300LG, CD5L, CDHR5, CDO1, CES1, CES2, CES3, CES4A, CES5A, CFHR1, CFHR2, CFHR3, CFHR4, CFHR5, CHRNA4, CLDN2, CLEC4G, CNDP1, CPB2, CPED1, CPN2, CPS1, CRHBP, CRYAA, CTH, CUX2, CYP1A1, CYP1A2, CYP26A1, CYP2A13, CYP2A6, CYP2A7, CYP2B6, CYP2C19, CYP2C8, CYP2C9, CYP2D6, CYP2E1, CYP2J2, CYP39A1, CYP3A4, CYP3A43, CYP4A11, CYP4A22, CYP4F2, CYP4F3, CYP7A1, CYP8B1, DAO, DCXR, DEPDC7, DIO1, DMGDH, DNASE1L3, DNMT3L, DPYS, DSG1, EHHADH, ENPP7, ESR1, ETNK2, ETNPPL, F11, F12, F13B, F2, F9, FABP1, FBP1, FCAMR, FCN2, FETUB, FGA, FGB, FGG, FMO3, FNDC5, FTCD, FXYD1, G6PC1, GBA3, GBP7, GCGR, GCK, GFRA1, GLS2, GLYAT, GLYATL1, GNMT, GOLGA6B, GPD1, GPLD1, GPT, GREM2, GSTA1, GSTA2, GYS2, HAO1, HAO2, HEPACAM, HEPN1, HGD, HGFAC, HJV, HLF, HMGCS2, HORMAD2, HP, HPD, HPR, HPX, HRG, HSD11B1, HSD17B13, HSD17B6, IGFBP1, IL27, INHBC, INS-IGF2, ITIH1, ITIH3, ITIH4, IYD, KLKB1, KNG1, LDHD, LEAP2, LECT2, LEPR, LPA, MASP2, MAT1A, MBL2, MFAP3L, MFSD2A, MLIP, MME, MOGAT2, MPPED1, MT1A, MT1G, MT1X, MTTP, MYRIP, NAT2, NECAB2, NOTUM, NR1I2, NR1I3, NUGGC, OGDHL, ORM2, OTC, PAH, PCK1, PCK2, PDK4, PFKFB1, PGLYRP2, PHYHD1, PIPOX, PKLR, PLG, PLGLB2, PON1, PON3, PRAP1, PRODH2, PROZ, RANBP3L, RBP4, RBP5, RDH16, RETREG1, RGN, RIPPLY1, RTP3, RUNDC3B, SAA1, SAA2, SAA4, SARDH, SDS, SEC14L2, SEC14L3, SERPINA11, SERPINA4, SERPINC1, SERPIND1, SHD, SLC10A1, SLC13A5, SLC17A2, SLC1A2, SLC22A1, SLC22A10, SLC22A3, SLC22A7, SLC25A47, SLC27A2, SLC27A5, SLC28A1, SLC2A2, SLC38A4, SLC51A, SLC6A1, SLC6A12, SLC6A13, SLCO1B1, SLCO1B3, SPDYC, SPP2, SRD5A2, SULT1B1, SULT1E1, SULT2A1, TAT, TF, TFR2, THRSP, TM6SF2, TMEM82, TPPP2, TREH, TRIM55, TRPM8, TSKU, TTC36, TTPA, TTR, UBXN10, UGT1A1, UGT1A3, UGT1A4, UGT1A5, UGT1A9, UGT2B10, UGT2B15, UGT2B7, UPB1, UPP2, UROC1, USH2A, VIPR1, XDH, ZG16, ZNF385B

Column: mmc9.xlsx-G2_Negative-Names_of_the_transcripts_with_Gi2_-0_01
Caption: Table S9
Genes (492): ACTN2, AFP, AKR1B10, AKR1C2, AKR1C3, ALDH3A1, ALKBH2, AMIGO3, ANAPC11, ANLN, APLN, APOA2, APOM, AQP6, ARHGAP11A, ARHGEF39, ASF1B, ASIC1, ASIC3, ASPM, ASPSCR1, ATOX1, ATP5MC1, AURKA, AURKB, BEST4, BGLAP, BIRC5, BNIPL, BOLA2, BOP1, BUB1, BUB1B, C1QTNF3, C1orf35, C20orf204, C21orf58, C5orf34, C9orf152, CA4, CABYR, CACNG4, CAP2, CBX8, CCDC167, CCDC170, CCDC183, CCDC34, CCHCR1, CCL15, CCL25, CCNA2, CCNB1, CCNB2, CCNE1, CCNF, CCT3, CDC20, CDC25A, CDC25C, CDC45, CDC6, CDCA2, CDCA3, CDCA5, CDCA8, CDK1, CDKN2A, CDKN2C, CDKN3, CDT1, CEBPA, CELF6, CELSR3, CEMP1, CENPA, CENPE, CENPF, CENPH, CENPI, CENPK, CENPM, CENPP, CENPU, CENPW, CEP55, CGREF1, CHAF1B, CHEK1, CHKA, CHTF18, CIART, CKAP2L, CKS1B, CLDN15, CLVS1, COA6, COCH, COL7A1, COMMD4, COX4I2, COX6C, COXFA4L2, CPLX2, CRIP3, CRIPTO, CRYBG2, CRYGS, CSPG5, CTNNA2, CTSV, CUTA, CYP17A1, CYP2D6, CYP2W1, CYP7A1, DCST2, DEPDC1, DEPDC1B, DHRS13, DIAPH3, DKK1, DLGAP5, DLK2, DNASE1L2, DPM3, DSCC1, DTL, DTYMK, DUSP9, DYNC1I1, E2F1, E2F2, E2F7, E2F8, EFNA3, EFNA4, EHMT2, EME1, EML6, ENTREP3, EPHX1, EPS8L3, ERCC6L, ESM1, ETV2, EXO1, EXOSC4, EZH2, FAM111B, FAM133A, FAM169A, FAM222A, FAM24B, FAM3B, FANCD2, FANCI, FASN, FATE1, FBL, FBXL18, FBXO43, FBXW10, FBXW10B, FDPS, FEN1, FGFR4, FLVCR1, FOXM1, FSTL4, FTL, G6PD, GABRD, GALR3, GGH, GINS1, GINS2, GLI4, GLMP, GLUL, GMNN, GNG4, GOLGA8B, GPAA1, GPC3, GPR158, GREB1, GTSE1, H1-2, H2AC17, H2AC20, H2AC8, H2AX, H4C14, H4C8, HCN3, HDAC11, HELLS, HES6, HHIPL2, HIGD1B, HJURP, HMGA1, HMMR, HOXA10, HOXA13, HOXD10, HOXD9, HRCT1, HROB, HSD17B3, HSF4, HSPB1, HTR1D, IGF2BP1, IGF2BP3, IQGAP3, ISX, ITPKA, KAT2A, KCNE5, KIF11, KIF14, KIF15, KIF18A, KIF18B, KIF20A, KIF23, KIF2C, KIF4A, KIFC1, KIFC2, KISS1, KRTCAP2, LAGE3, LGI3, LOC728743, LRRC14, LRRC45, LRRC69, MAD2L1, MAGEA1, MAMSTR, MAPK8IP2, MAPT, MCM10, MCM2, MCM5, MCM6, MCM7, MCRIP1, MDK, MELK, MEP1A, MESP1, MESP2, MFSD2B, MKI67, MKRN3, MLXIPL, MND1, MRAP2, MRPL24, MRPL55, MRPS21, MSH5, MSTO1, MTFR2, MVD, MXD3, MYBL2, MYO1A, NAT9, NCAPG, NCAPH, NDC80, NDUFAF8, NDUFB9, NECAB3, NEIL3, NEK2, NELFE, NENF, NEU1, NHP2, NKD1, NMB, NME1, NOTUM, NPB, NQO1, NR2C2AP, NSMCE2, NT5M, NUDT1, NUF2, NUPR1, NUSAP1, OIP5, ORC1, ORC6, OSGIN1, OSR2, OXLD1, PABPC1L, PAFAH1B3, PARPBP, PBK, PCLAF, PCOLCE2, PDIA2, PDZK1, PEG10, PFDN6, PFN4, PGC, PHYHIPL, PIF1, PIR, PITX1, PKMYT1, PLK1, PLPPR1, PMVK, POC1A, POLE2, POLQ, POU2AF3, PPOX, PPP1R16A, PRAP1, PRC1, PRIM1, PSMC3IP, PSMD4, PSRC1, PTGDR2, PTTG1, PYCR3, QTGAL, RAC3, RACGAP1, RAD51, RAD51AP1, RAD54L, RASL10B, RBIS, RBM24, RBP7, RDM1, RECQL4, REN, RFC4, RHBDL1, RHBDL3, RHBG, RMI2, RNASEH2A, RNF157, RNF43, ROBO1, ROMO1, RPL14, RPL23, RPL27, RPL30, RPL36A, RPL37, RPL38, RPL8, RPS10, RPS20, RPS21, RPS4Y1, RPS5, RPS6KL1, RPSA, RRM2, RUMY2, RUMY4, S100A1, SAC3D1, SACK1D, SACK1H, SAPCD1, SCAMP3, SCD, SCML2, SCNM1, SEMA6C, SFN, SGO1, SGO2, SHCBP1, SKA1, SKA3, SLC22A11, SLC22A12, SLC26A6, SLC30A3, SLC45A2, SLC50A1, SLC51B, SLC5A11, SLC7A11, SMG5, SMPX, SMYD3, SNORC, SNRPB, SNRPC, SNRPE, SOAT2, SOWAHA, SP5, SPAG4, SPATA21, SPC24, SPC25, SPINK5, SPIRE2, SPSB2, SPX, SQLE, SRXN1, SSUH2, STMN1, STXBP6, SUV39H1, TACC3, TBX10, TBX4, TCF19, TEDC2, TERT, TEX19, TGM3, THBS4, TICRR, TIGD3, TIGD5, TK1, TKT, TLCD1, TLCD3B, TLX1, TM4SF5, TM7SF2, TMEM101, TMEM106C, TMEM145, TMEM150B, TNNC1, TOMM40L, TOMM6, TONSL, TOP2A, TP73, TPX2, TRAIP, TRIM16, TRIM54, TRIP13, TROAP, TSACC, TTK, TXN, UBD, UBE2C, UBE2S, UBE2T, UCK2, UCN, UHRF1, UPK3A, UQCC2, VEGFD, VPS28, VSNL1, WDR62, WDR76, WNK4, XTBD1, ZFP41, ZIC2, ZIC4, ZIC5, ZNF517, ZNF572, ZNF692, ZSWIM5, ZWINT

Column: mmc9.xlsx-G2_Positive-Names_of_the_transcripts_with_Gi2_0_02
Caption: Table S9
Genes (394): ABI3BP, ACKR5, ADAM28, ADAMTS1, ADAMTS12, ADAMTS2, ADAMTSL2, ADCY5, ADGRB3, ADRA1A, ADRA2A, AEBP1, ALDH1A3, ALKAL2, ALOX5, ANGPTL1, ANK3, ANOS1, ANTXR1, ANXA3, ANXA8, ANXA8L1, ARHGAP20, ARHGEF4, ASPG, ASPN, AVPR1A, B3GAT1, BASP1, BCO2, BGN, BHLHE22, BICC1, BMPER, BMPR1B, C1QTNF1, C1QTNF7, C7, C9, CADM3, CAMK2B, CAPN6, CCBE1, CCDC8, CCDC80, CCL19, CCL2, CCL21, CCL23, CCN4, CCN5, CD226, CD5L, CD69, CDH11, CDH19, CDHR2, CFP, CFTR, CHRDL1, CHST9, CILP, CLEC4G, CLIC6, CLRN3, CLSTN2, CNDP1, CNTFR, CNTN3, CNTN4, COL10A1, COL14A1, COL16A1, COL3A1, COL4A3, COL4A4, COL5A1, COL6A6, COL8A2, COLEC10, CPXM2, CPZ, CR1, CRACD, CRHBP, CRISPLD2, CRP, CSDC2, CXCL1, CXCL12, CXCL14, CXCL6, CXCL8, CYP1A2, CYP26A1, CYP2A7, CYS1, DACH1, DACT1, DACT3, DBH, DCN, DES, DIRAS3, DOK6, DPT, ECM1, EFEMP1, EFNB3, EGR2, EGR3, EHD3, ELN, EMILIN1, ENPP5, EPCAM, EPHA3, ESR1, ESRP1, F3, FAM180A, FAM43B, FAT4, FBLN2, FBLN5, FCGR2B, FCGR2C, FCN2, FCN3, FCRL5, FGFR2, FIBIN, FLRT2, FMO2, FMOD, FNDC1, FOS, FOSB, FOXF1, FPR1, FPR2, FREM1, FREM2, FXYD2, GABRB3, GABRP, GALNT16, GALNT17, GAS1, GASK1A, GDF6, GEM, GFPT2, GGT5, GLI2, GLS2, GNAO1, GPC4, GPM6A, GPRC5A, GRHL2, GRM8, GSTM5, GUCY1A1, HAMP, HAND2, HAO2, HAS2, HGF, HGFAC, HHIP, HMCN1, HPGD, HSD17B13, ID4, IGFALS, IL13RA2, IL33, IL33R, IL6, IL7R, INMT, INS-IGF2, IRF4, ISLR, ITGA9, ITGB8, ITGBL1, ITIH5, ITLN1, JCHAIN, KAZN, KBTBD11, KCNA3, KCND3, KCNK17, KCNN2, KIRREL1, KNDC1, KRT19, KRT7, KRT80, LAMA1, LAMA2, LAMC2, LAMC3, LIFR, LOXL1, LPAR1, LRRC15, LRRC4C, LRRC55, LRRN1, LRRN3, LTBP4, LTK, LUM, LYVE1, MACC1, MAMDC2, MAP9, MAPK10, MARCO, MCTP2, MEDAG, MFAP4, MFSD2A, MMP2, MMP7, MMRN1, MOXD1, MRC2, MT1E, MT1F, MT1G, MT1H, MT1M, MTUS2, MUC5B, MUC6, MXRA5, MYH11, NALCN, NAP1L3, NAT2, NCAM1, NCAM2, NEBL, NFATC2, NGFR, NNMT, NPY1R, NPY5R, NR4A3, NRG1, NTF3, NTRK2, OGN, OLFM1, OLFML3, OMD, P2RY12, PALM2AKAP2, PAMR1, PAPPA, PCDH7, PCDH9, PCDHAC2, PCDHGA12, PCDHGB7, PDE1A, PDE3A, PDGFRA, PDPN, PDZRN3, PELI2, PGR, PI16, PITPNM3, PKHD1, PKNOX2, PLA2G2A, PLA2G4A, PLA2R1, PLAC8, PLCXD3, PLXNA4, PNMA2, PNMA8A, PODN, POSTN, PRAM1, PRELP, PRICKLE1, PRKAR2B, PRKG1, PROM1, PROM2, PRSS8, PTGDS, PTGIR, PTGIS, PTGS2, PTH1R, PTN, PTPN13, PTPRS, PWWP3B, PZP, RAB25, RASL11B, RET, RETREG1, RGS4, RGS7BP, RIPOR3, RNF150, ROR2, RSPO3, SAA2, SAMD11, SAMD12, SAMD5, SCARA5, SCD5, SCTR, SDS, SELP, SEMA3C, SFRP1, SGCA, SGCD, SHISA3, SHISAL1, SIRPB2, SLAIN1, SLC22A1, SLC24A3, SLC34A2, SLC3A1, SLC5A1, SLCO4C1, SLIT2, SOCS3, SPINT1, SPON1, SRPX, SSC5D, SSPN, ST6GAL2, STAB2, STEAP4, STMN2, SULF1, SUSD5, SVEP1, SYNPO2, SYT13, TACSTD2, TAGAP, TCF21, TDO2, TEK, TENM4, TFPI2, TGFA, THBS2, THRSP, TIMD4, TMEM132E, TMEM154, TMEM26, TMEM45A, TNC, TNFRSF11B, TNXB, TPBG, TRMT9B, TRPV4, TSLP, TSPAN11, TSPYL5, UROC1, VCAN, VIPR1, VNN1, VSIG4, VTCN1, WFDC1, WFDC2, WNT7B, ZDBF2, ZFPM2, ZNF462

Column: mmc9.xlsx-G3_Negative-Names_of_the_transcripts_with_Gi3_-0_015
Caption: Table S9
Genes (324): A1BG, ACAP1, ACKR1, ADIRF, AFP, AGPAT2, AIF1, AKR1B10, AP1M2, APCS, APOA1, APOA2, APOA4, APOC1, APOC2, APOC3, APOF, APOM, ASGR2, ASPG, ASPHD1, ATP5F1D, ATP5ME, BATF, BATF3, BPIFB2, BST2, BTBD16, C1QA, C1QB, C1QTNF1, C1orf162, C1orf54, C8G, C9, CALCA, CARD16, CCDC85B, CCDC88B, CCL14, CCL19, CCL21, CCL3, CCL5, CCN5, CD2, CD27, CD3D, CD3E, CD52, CD5L, CD6, CD7, CD79A, CD8B, CDH15, CDHR2, CEBPD, CFD, CFP, CHCHD10, CHRDL2, CITED4, CLDN5, CLEC3B, CLEC4G, CLIC3, CLVS1, CNFN, COLEC10, COMTD1, COX6B1, COX6C, COX7A1, CPNE7, CPZ, CRIP1, CRP, CRYAB, CRYBB3, CST7, CXCL1, CXCL14, CXCL17, CXCL2, CYP2E1, DEFB1, DES, DMKN, DNLZ, DPT, EBF4, EEF1D, EGFL7, EGFL8, EMILIN3, EPO, EPS8L1, ETFB, ETV4, EVA1B, EXOSC4, FABP1, FAM174C, FBLL1, FCN3, FGB, FGL1, FOXA3, FST, FTCD, FUT6, FXYD1, FXYD2, GADD45GIP1, GAMT, GGT1, GGT5, GGTLC1, GGTLC2, GLS2, GLT1D1, GLTPD2, GMFG, GNLY, GPBAR1, GPX2, GSTP1, GZMA, GZMH, GZMK, GZMM, HAMP, HBA1, HBA2, HCST, HGFAC, HP, HPD, HPGD, HPX, HRG, HSH2D, ID1, IFI27, IFI27L2, IFITM1, IFITM2, IGFBP2, IGFBP6, IL32, INAFM1, INMT, ISG15, ISG20, ISLR, JAK3, JCHAIN, KCNF1, KLRB1, KNDC1, KRT23, LAG3, LAMTOR4, LBP, LCN2, LDLRAD2, LENG9, LGALS2, LGALS9C, LIMD2, LRG1, LSMEM2, LST1, LTB, LTK, LY6E, LY96, MAGED4, MAGIX, MAL, MARCO, MFAP4, MGMT, MILR1, MMP23B, MMP7, MMP9, MSI1, MT1A, MT1E, MT1F, MT1G, MT1H, MT1M, MT1X, MT2A, MYO18A, NAA38, NAT8, NDUFA13, NDUFA3, NICOL1, NKG7, NNMT, NPW, ORM1, ORM2, OXCT2, P3H3, PCBP3, PCOLCE, PDE9A, PHLDA2, PLA2G2A, PLA2G2D, PLAAT4, PLAC8, PLAC9, PLEKHA4, PLEKHO1, PLGLB2, PODN, PPP1R1A, PRAP1, PRG2, PRSS3, PSMB10, PSTPIP1, PTGDS, PTGIR, PTH1R, PTPRCAP, PYCARD, RAB34, RARRES2, RASD1, RENBP, ROMO1, RPL13, RPL22L1, RPL28, RPL35, RPL36, RPL39, RPLP2, RPS19, S100A13, S100A14, S100A4, S100A6, S100A8, S100A9, S100P, S1PR4, SAA1, SAA2, SAA4, SAMD11, SCGB3A1, SDS, SDSL, SELENOM, SELENOW, SERPINA11, SERPINA3, SERPINA7, SERTAD1, SGCA, SH2D2A, SHBG, SIGIRR, SKAP1, SLC1A7, SLC25A18, SLC25A47, SLC39A4, SLC51A, SLPI, SMIM24, SNCG, SOAT2, SOCS1, SOD3, SPHK1, SPINK1, SPINT1, STAB2, STAC3, STMN2, SULT1A2, SYCE1L, SYN1, SYNC, SYT12, SYTL1, TAFA5, TBC1D10C, TESC, TFF3, TIMP1, TIPE2, TM4SF5, TMC5, TMEM92, TMSB10, TNFRSF13B, TNFRSF18, TNFSF12-TNFSF13, TNNI2, TRIM55, TSPAN8, TTR, TYROBP, UGT1A6, UROC1, VMO1, VNN1, WFDC1, WNT4, ZDHHC19, ZG16, ZNF593, ZNHIT2

Column: mmc9.xlsx-G3_Positive-Names_of_the_transcripts_with_Gi3_0_015
Caption: Table S9
Genes (449): ACE2, ACER2, ACTN2, ADAM10, ADAM17, ADAT1, AKAP10, ALX3, ANKRD26, ANKRD36B, ANLN, APOOL, AR, ARHGAP11B, ASAH2, ASAH2B, ASH1L, ASPM, ASXL2, ATAD5, ATE1, ATF2, AVIL, AVPR1A, AXIN2, BAG4, BARD1, BICC1, BOD1L1, BRCA2, BRIP1, BROX, BRWD3, BTBD8, BUB1, BUB1B, CAP2, CARNMT1, CASP8AP2, CASTOR2, CCDC138, CCDC163, CCDC186, CCDC39, CCNI, CCNT1, CDC14C, CDK8, CDKL5, CENPE, CENPF, CENPI, CENPK, CEP152, CEP85L, CEP97, CFAP126, CFAP20DC, CFAP418, CHRM3, CHST9, CIP2A, CKAP2L, CLDN16, CLOCK, CLSPN, CNKSR2, CNOT9, CNTF, COL27A1, CREBRF, CRYBG3, CSNK2A3, CTAGE1, CXADR, CYSLTR2, DAAM1, DAAM2, DAB1, DDI2, DDR2, DDX21, DENND1B, DENND2C, DEPDC1, DHX33, DNAH11, DOCK5, DPP8, DPY19L3, DRD1, DYNC1I1, E2F7, E2F8, EBF2, ECT2, EDIL3, EFCAB13, EHF, EIF3C, ELK3, EME2, EML6, EPB41L5, EPC1, ERCC6L2, ERN1, ESCO2, ETV3, EXOC6B, EYA3, FAM111B, FAM114A1, FAM13C, FAM161A, FAM161B, FAM168A, FAM217B, FAT1, FAT4, FKBP14, FLG, FNIP2, FRMD3, FRRS1, GAS2L3, GCNT4, GDF7, GDPD1, GLUD2, GMCL1, GNA11, GOLGA6B, GOLIM4, GPATCH11, GPHRB, GPR157, GPR176, GPR75, GREB1L, GRPR, GTF2A1, GTF2H3, GTF2I, H2AC11, HACD2, HACE1, HFE, HIP1, HIPK3, HMMR, HS3ST3B1, IFT81, IL6R, IL6ST, ILDR2, INCENP, INHBA, INHBC, INTS2, IPMK, ITGA2, ITGA8, ITGB3, KBTBD4, KBTBD7, KCNJ3, KCTD20, KIAA1958, KIF13A, KIF14, KIF15, KIF18A, KIF23, KIF27, KIRREL1, KLF7, KLHDC10, KLHL11, KLHL23, KMT2E, KNL1, KRABD2, LAMA3, LATS1, LCOR, LDLRAD3, LEPROT, LHX9, LIMS1, LIN52, LMBRD2, LMTK2, LRCH3, LRIG3, LRRC58, MACF1, MAML2, MAN2A1, MANEA, MAP3K13, MAP3K2, MAPK8, MBNL3, MCM8, MCTS2, MDN1, MFHAS1, MGAT5, MIA2, MIGA1, MINDY2, MIS18BP1, MKRN3, MME, MOSPD2, MPHOSPH9, MPZL3, MTBP, MYO9A, MYSM1, N4BP2, NBEAL1, NBPF10, NBPF14, NBPF15, NBPF9, NCOA2, NCR3LG1, NEB, NECTIN3, NEU3, NFATC2, NFIC, NHSL2, NIPAL1, NIPAL2, NKD1, NNAT, NOS1AP, NR2C2, NR6A1, ONECUT1, OTX1, P2RX7, P2RY1, PACSIN2, PAFAH1B2, PALM2AKAP2, PAPPA2, PARD3B, PCDHAC2, PCDHB11, PCDHB8, PCDHGA1, PCDHGA10, PCDHGA11, PCDHGA12, PCDHGA2, PCDHGA3, PCDHGA4, PCDHGA5, PCDHGA6, PCDHGA7, PCDHGA9, PCDHGB1, PCDHGB2, PCDHGB3, PCDHGB4, PCDHGB5, PCDHGB6, PCDHGB7, PDE3A, PDP2, PDPK1, PDPR, PDZD8, PEG10, PIEZO2, PLEKHA7, PLXNC1, POMK, PPM1L, PPP4R2, PPTC7, PREX2, PRICKLE4, PRKAR2A, PRKG1, PROSER3, PROX1, PRR11, PTPRG, PXK, RAD51AP1, RAD54L2, RAG1, RALGAPA2, RAPGEF6, RASA1, RASA2, RASEF, RASSF3, RASSF8, RBBP5, RBL1, RBM43, REL, REST, REV3L, RGP1, RGPD3, RGPD5, RIF1, RNF168, RNF169, RNF217, ROCK2, ROR1, RPS6KA5, RRAGC, RREB1, RSPRY1, RSRC1, RUMY1, SACK1G, SAMHD1, SBF2, SBNO1, SCN8A, SCYL2, SECISBP2L, SERINC5, SESN3, SGO1, SHPRH, SKIC3, SKIL, SKP2, SLC16A12, SLC25A40, SLC30A4, SLC30A6, SLC38A7, SLIT2, SLX4IP, SNURF, SNX12, SNX29, SOWAHB, SP4, SPATA13, SPC24, SPIN4, SSTR1, STAG1, STEEP1, STOX2, STRN, STT3B, SUCNR1, SYNJ2, TAF1, TAF13, TAF1L, TAOK1, TBX4, TCAF1, TCP11L2, TENM2, TGFBRAP1, THBS4, TMEM150C, TNFRSF19, TNPO3, TOP2A, TOR1AIP2, TRIM56, TRIO, TSPAN5, TSTD2, TTBK2, TTC22, TTF2, TTLL7, TTPA, TUT4, TXLNG, UBXN7, UEVLD, UGCG, UGT1A3, UGT1A4, UGT1A5, UGT1A8, UHMK1, USP12, USP49, VHL, VWA7, WDHD1, WDR31, WNK1, WNK3, XRCC2, YY2, ZBTB26, ZDHHC20, ZDHHC21, ZFP30, ZKSCAN1, ZKSCAN8, ZNF107, ZNF124, ZNF229, ZNF236, ZNF28, ZNF281, ZNF284, ZNF347, ZNF354C, ZNF366, ZNF420, ZNF426, ZNF430, ZNF432, ZNF468, ZNF471, ZNF551, ZNF585B, ZNF611, ZNF619, ZNF625, ZNF641, ZNF678, ZNF689, ZNF699, ZNF703, ZNF704, ZNF710, ZNF713, ZNF717, ZNF718, ZNF791, ZNF81, ZNF813, ZNF827, ZNF829, ZRANB3

Column: mmc9.xlsx-G4_Negative-Names_of_the_transcripts_with_Gi4_-0_02
Caption: Table S9
Genes (185): ABCG2, ABHD1, ACE2, ACSS3, ACTN2, ADRA1D, ADRA2C, ALDH1L1, ALDH3A1, AMACR, ANKRD37, AOX1, APCDD1, AQP6, ASIC1, ATP1A2, AXIN2, B4GALNT3, BAMBI, BIK, BMP4, C1QTNF3, C20orf204, C9orf152, CA4, CACNA1I, CACNA2D3, CACNB4, CAMK1D, CBLN4, CCDC170, CD44, CD5L, CDK6, CEMIP, CH25H, CLDN2, CNNM1, CNTNAP2, CNTNAP3, COL7A1, COLEC12, CORIN, CPLX2, CRIM1, CRYAB, CTNNA2, CTTNBP2, CYP1A1, CYP1A2, CYP2E1, CYP3A4, DDX3Y, DISC1, DKK3, DNAJC12, DYNC1I1, EIF1AY, ENOX1, EPHB2, EPOP, FAM171A1, FAM180A, FAM3B, FBXO31, FBXO32, FBXW10, FERMT1, FGF2, FRMD3, GLUL, GNAL, GOLGA7B, GRK3, GRPR, HEPACAM, HEPN1, HHIPL2, HOXA3, HSPB8, HTR2B, IQCH, ITGA2, KDM5D, KIAA1549, LAMA3, LCN2, LEF1, LGI3, LGR5, LMOD1, LPCAT2, LRRN4, LUZP2, LYZ, MAP3K8, MATN3, MDGA1, MEGF6, MME, MT1X, MYC, NECAB1, NKD1, NOTUM, NRXN2, OAT, OSR1, OSR2, PACRG, PARVB, PGC, PGM5, PHLDA1, PRAG1, PRKAA2, PRR5L, PTCHD4, RANBP3L, RASGRF1, RASL10B, RBM24, RBP1, RELN, RHBDL3, RHBG, RHOBTB1, RIPPLY1, RPS4Y1, RXRG, SEMA7A, SH3RF3, SLC13A3, SLC16A11, SLC16A12, SLC16A7, SLC1A2, SLC22A11, SLC22A12, SLC22A4, SLC30A2, SLC30A3, SLC38A11, SLC45A2, SLC7A11, SLCO1B3, SMPX, SP5, SPARCL1, SPP1, SRGAP3, STEAP1, SULT1B1, SULT2B1, SYNGR1, TBX3, TBX4, TCF7, TENM2, TG, THSD1, TMEM100, TNFRSF19, TPRG1, TRIB2, TRIM54, TRPM3, TSPAN5, TTC9, TWIST2, UBE2QL1, UGT1A3, UGT1A4, UGT1A5, USH1C, UST, VEGFD, VLDLR, VSTM2L, VSTM4, WLS, ZBTB7C, ZNF385D, ZNF503, ZNF703

Column: mmc9.xlsx-G4_Positive-Names_of_the_transcripts_with_Gi4_0_02
Caption: Table S9
Genes (309): ABCC4, ACSL4, ADAMTS16, ADAMTS17, ADGRD1, ADGRG7, AFM, AFP, AGBL2, AGXT, AKR1D1, ALB, ALDH8A1, ALDOB, ALS2CL, AMOTL1, ANO1, ANXA13, APOA1, APOC3, APOF, ARG1, ARSF, ASPG, ATF5, ATP2B2, AVPR1A, B3GNT3, BAIAP2L1, BCAS1, BCL2L10, BCL2L14, BEX2, BMAL2, BPIFB2, BSPRY, BTNL8, C14orf132, C1QL1, C1orf210, C9, CACNA1D, CBLC, CCL20, CCL25, CCNP, CD24, CDA, CDC42BPG, CDH1, CDH12, CGN, CHRNA4, CHST9, CLDN3, CLGN, CMYA5, CNDP1, CNGA1, CNTFR, CNTN3, COCH, COXFA4L3, CRP, CRYAA, CSTA, CTAGE4, CTAGE9, CTNND2, CYP27C1, CYP2A13, CYP2A6, CYP2A7, CYP2C18, CYP2D6, CYP3A7, CYP4A22, CYP4F22, CYP7A1, DAO, DGAT2, DNAH6, DSG2, DTX4, E2F8, EHF, ELFN2, ELOVL7, EMX1, ENHO, ENPP5, ENTPD8, EPCAM, EPHA1, EPO, EPPK1, ERICH5, EVPLL, F2, F2RL1, F9, FABP1, FADS2, FAHD2B, FAM110C, FBN3, FBP1, FETUB, FGF19, FGF21, FGFR2, FMO1, FNDC5, FOXA3, FOXD2, FOXN4, FREM2, FRMPD1, FURIN, FXYD1, FXYD3, FYB2, GABBR2, GASK1A, GBA3, GBP7, GCGR, GCK, GDA, GDPD4, GLDC, GLS2, GLT1D1, GNAZ, GNMT, GPC3, GPC5, GPC6, GPLD1, GPR143, GPR37, GPR88, GRHL1, HABP2, HAL, HAO2, HKDC1, HMGCS2, HPGD, HRG, HSD17B13, HSD3B1, IGF2BP2, IGFALS, IGSF1, IGSF9, IL17D, IL22RA1, ILDR1, INAVA, INHBC, INHBE, IP6K3, KCNJ3, KCNJ4, KCNT2, KDF1, KLF5, KMO, KNG1, KPNA7, KRT7, LAD1, LEFTY1, LGALS4, LGR6, LPA, LRRC31, LRRC8E, LSR, MAB21L4, MAGEA1, MAL2, MAMDC4, MCOLN3, MELTF, MEP1A, MISP, MNS1, MOGAT3, MROH7, MSI1, MTARC1, MUC13, NEB, NINL, NIPAL1, NR0B2, NRAP, OCA2, OCLN, ONECUT1, ORM1, OXER1, PCP4L1, PCSK9, PEG10, PGLYRP2, PI3, PIK3C2G, PKDCC, PLCH2, PLEKHG6, PLGLB2, PLXNC1, PPM1E, PPP1R1A, PRAMEF10, PRG4, PRR15L, PRSS12, PRSS3, PRSS8, PTGFR, PWWP3B, RDH12, RTL9, S100A14, S100P, SAA4, SALL4, SAMD5, SCG5, SCGN, SCN9A, SDS, SERPINA11, SERPINA12, SERPINA5, SERPINA7, SEZ6, SHBG, SHD, SHROOM2, SLC13A2, SLC15A1, SLC17A4, SLC17A9, SLC1A7, SLC22A1, SLC22A10, SLC22A25, SLC22A7, SLC22A9, SLC25A18, SLC38A3, SLC3A1, SLC43A3, SLC51A, SLC51B, SLC5A10, SLC6A1, SLC7A2, SLCO4C1, SLPI, SMC1B, SMIM24, SMPDL3B, SORCS2, SPINK1, SPINT1, SPP2, SUSD4, SYT1, SYT12, SYT17, SYT7, TBX15, TC2N, TDO2, TENM1, TJP3, TM4SF4, TMEM45B, TMEM82, TMIE, TMPRSS6, TMPRSS9, TNNI1, TRHDE, TRIM31, TRNP1, TRPM8, TTR, UNC93A, UPK3A, UROC1, USH2A, USP43, VEGFB, VIL1, VNN1, VNN2, VTN, WFDC2, XDH, ZG16, ZIC2, ZIC5
